Paper: PMC11558115 (part 1 of 5)
Gene lists read by software from the paper's tables and supplementary files (Rummagene). Names were converted to human gene symbols, whatever the organism studied; row order is not kept.

Column: ADVS-11-2407221-s004.xlsx-Trophoblast_subclusters-Unnamed_6
Genes (2285): SNW1 SDF4 COA3 SACM1L GFUS FKBP8 PHYH NUMA1 SHISA4 MRPL28 PMAIP1 WDR18 DPP4 GGNBP2 SPARC SOX9 PFDN1 RCN1 WFDC1 UBE2S AP1S1 OXSR1 G3BP1 RCAN3 PSMD14 REEP5 TLE5 HMOX1 ARL4A ITPR1 POLR2G SATB2 CHCHD10 ARID5B ZMYND8 PAPSS1 MT-CO3 TSPAN31 PRKAR2A SFPQ CTCF UBB TSPAN1 VIM FURIN NET1 SLC30A9 ILF2 MAP1LC3A RSU1 JUNB LRRFIP1 TAF15 SERPINF1 SUCLG1 HMGN3 CRIM1 UBA52 HK1 STXBP2 ITM2B STRAP NPDC1 UBAC1 TIMP1 GOLGA4 CAPZA2 SLC41A1 SDHAF2 TGFB1 TRIP11 CLDN7 UBE2J1 LRRC59 PON2 PEA15 SENP6 GFM1 TSPAN3 GPT2 ECI1 GPR160 FUCA1 ZBTB10 PIEZO1 DLX5 AHSG TMEM45A BBX NDUFAF3 CWC15 VCAN CAPZA1 BCL2L13 STK24 SNX4 ARHGAP5 CHIC2 HILPDA ARF4 CARHSP1 STRBP PDLIM5 UBAP2L NNT HSP90B1 PHB2 ALDH3A2 COX7A2L LGALS1 TMED7 PTPRF RAC1 RAB5A TIMM13 GOT2 DYNLL2 SMARCA1 RHOB FGL2 TFRC EIF1B GSN BIRC3 COX6A2 APH1A SNRPG REEP3 MFSD6 CDKN1A KMT2E CSTB CCNG2 COX6B1 COA6 NPEPPS SKA2 MANF RALGPS2 HDGF ATP1A1 PLS1 MRPL36 SLTM SC5D RBM10 MMP23B CCDC59 NFYC DHRS3 JPT1 MSN ANO6 WLS HDGFL3 TOPORS SMDT1 NAXD IAH1 VPS29 SP3 TM9SF1 LARP7 CIAO2B SDCBP2 DYRK2 KIDINS220 YKT6 NCOA7 PRRC2C SMARCC1 MFGE8 PSPH CAT NDUFS7 UBE2V2 NDUFB9 FAM234A UPK2 LYSMD3 NUTF2 PSMD1 BCAM ZFX NFAT5 FKBP10 OXR1 HBQ1 ELOA GADD45G GATD3 OSBPL1A GLRX F8 H2AZ2 USP1 ATP2B1 TMEM132A UQCC6 CCN2 PGAP2 SRA1 AGTRAP CLEC3B DUSP6 CNPY2 TRAPPC3 TXN2 G3BP2 ISCU ATRX CENPS SELENOI MYO1D APOO KRAS FOXP1 GSTK1 CLIC4 AMPD3 FADS6 GCA RBM47 CD24 CALU LUZP1 NCOR1 UQCRQ GMPR2 HNRNPA2B1 DPP7 ARMC10 TXNDC5 RBM4 SERPING1 CLTA MT-ND3 RAPGEF2 S100A6 ATP6V1C2 HSPD1 NDUFB4 FABP3 NDUFB1 ARPC5 RNH1 COPS6 KARS1 SYF2 ZNF664 LGALS9 EBAG9 PNISR MLEC RNF19A COQ10B DHX36 MED10 PSAP TPI1 RALGAPB CD59 MRPL19 GLA CHPT1 TMX2 RAPGEF6 TMEM126B SSR3 DSC2 COX5B RBBP6 CREG1 OSBPL9 RTN4 NPC2 CNIH4 ACYP2 COL1A2 PTN NSMCE2 HSPA6 NUDCD3 COQ4 ANKRD11 GTF2H5 ARRDC1 OSTC SLC31A1 NME3 LRRFIP2 PLGRKT ETNK1 NDUFB6 CST3 GOT1 SLC43A2 WTAP SORD NEDD9 TSPAN15 SON COBLL1 TAX1BP3 RNF146 CIDEA MAPK13 CD81 MGST3 ZFYVE16 GRTP1 SUB1 ENPP4 DUSP16 LXN ACP2 RPIA LAMB1 EP300 IGSF8 TECR RNPEP NDUFA11 COL12A1 MEX3D RBPMS PRPF8 CDH16 GLUL CFAP298 HOXA9 MPHOSPH8 HAND1 AEBP1 GALT GGH PPDPF DBI DDIT3 CCDC127 ID4 PEG10 CD44 ZNF644 PABPN1 BRD7 TPD52 RFXANK BOD1L1 KIAA0930 PCM1 KCNK1 PRSS23 CAVIN3 LMO1 SUMO1 BCAT1 SPTY2D1 NDUFB7 AP2M1 GJB3 RCN3 PLAUR EBNA1BP2 DDIT4 CD47 GPX1 FKBP14 MT1X ALDH9A1 ITGB3 PTGES MAMDC4 OGA GPC1 MAPK6 ANAPC16 MRPS23 EIF4A2 GFPT1 ISOC2 CROT AAMP COMMD5 ATP23 RNASET2 ZNF800 COPS5 UBE2Q1 IFRD1 PDCD10 UBE2H PSIP1 PRR5 UBE2V1 HMGN1 BNIP3 SOD3 TMEM123 FAM3A PRUNE1 BGN MTX1 ARL2 CISD1 EEA1 RANBP1 HBEGF ZMYND11 ARFGAP3 ERLEC1 ACAT1 RPLP1 TMF1 PFDN4 MAPK1IP1L DYNLT1 ARID3B SERINC5 UQCR11 CDC42 PKIB DUSP5 ANP32E SLC35B1 CALCOCO2 NCOA2 LMAN2 FNDC3A RARRES2 MEST NLN SH3GLB1 RIOK3 SERINC1 TENT5C UNC13D HDLBP PLIN2 P3H1 ACSL3 TSC22D1 ATP5ME ACO2 MRPL40 CCDC124 HBM ECSIT GTF2I TMEM63B GATA2 FAM91A1 VEZF1 TSR1 ASNS SPAG7 ATOX1 CETN2 GLT8D1 FBLN1 CPOX RASSF3 DDX17 GADD45A ATP8B1 UTRN TMED4 CLIC1 MRPL24 PPP2R5E STT3B COLGALT1 SAMD9 HBB S100A10 NUB1 SRRM1 TUBB2B TMEM125 SNX9 CAPRIN1 COX7C DHCR7 RHBDD2 SBDS LRATD1 DCN PBRM1 TNFRSF12A ZFP36L2 LENG8 EFHD2 CSNK1G3 AASDHPPT UQCC3 AP1S3 MTDH CREBZF CYB5A SPCS1 BAZ2A FOXO3 ID3 SREK1 GAS6 SMIM7 TCEA2 RBBP8 DHCR24 SNRNP200 POFUT2 DNAJC21 ADRB2 PSMB3 GATA3 C5orf24 CREB3L2 SPTAN1 SS18L2 COMMD7 DDAH2 MAPKAPK2 RPA3 TIMM17A MIF ISYNA1 CTSH FUNDC2 SLC44A1 OSBPL8 ID1 ARHGDIA ARFGEF1 PAPSS2 CACYBP CTBS ESYT2 ELOVL7 CRYBG1 PRSS8 DTYMK C1QTNF5 PRMT1 ATP6V0D2 FOS MKKS GOLGA2 BCAT2 APPL1 KLF4 AKIRIN2 MED1 KDELR3 TCERG1 GOPC MRPS25 CYSRT1 SCD ARRDC3 ADAMTS1 DNAJA2 UCK1 DHRS1 MRPL16 CYP17A1 MYDGF STUB1 GPX8 H1-10 MEF2A CSNK2B DYNC1H1 IGF2R COQ9 CXADR CITED1 TOP2B NEMF MTHFD2 C1GALT1 TPM3 FDX1 PARK7 PLEKHN1 SOCS6 CSDE1 SLC25A17 SMAP2 PNRC2 HEXIM1 ATP6V1D CTSA STRN3 HERC1 ASH1L NDUFS2 PPP2R5A PHB1 TRPM7 SEPTIN10 TDRP GLRX5 WASF2 BZW2 ATP1B1 HSPE1 SRI NQO2 ENTPD8 DRG2 NDUFA12 FOXN3 SNRPD2 TPP1 RNF13 AKIP1 CNN3 GATA6 ST6GALNAC4 EIF4EBP2 MEP1B TMEM120A CGGBP1 SNRPD3 ASXL2 TMEM259 CDCP1 VPS36 INS TAB2 SPCS2 TASOR YTHDC1 IDH3B COL3A1 RALBP1 HADH ARL6IP4 GNPDA1 HMGB2 ARPC2 COX4I1 DLD IRF6 LUM MATR3 ANKRD17 FUCA2 DHX29 TUBB4B ATP5F1A COX5A CXXC5 GNB2 RAB3IP UBE2R2 SPINT2 TAP1 TUBGCP2 USP47 TSSC4 SEC61G ATF3 USP16 DDRGK1 RPLP0 TLN1 C1orf74 ID2 OPTN ATP5PF MBOAT2 EBPL DSP VMP1 RSRP1 GNAI1 RNASEK ZFR HOMER1 EPRS1 IL11RA C19orf53 RBM27 CSNK1A1 PPID SF3B6 ATP5PO SLC7A4 BRD2 RPS8 MDH2 SKAP2 TMED3 MT-ND4L AKR1B1 TIMP3 FETUB TCEA1 TM4SF1 CPXM2 SMIM22 CTBP2 HAVCR1 HBZ DCXR ACAA1 UBE2I KRT18 NDUFC2 DAP KGD4 GNG10 MTPN ACTA2 ABHD17C COX7A2 PHF3 GGTA1 PSMA5 RALB MDH1 ETFB MLLT10 ATP1B3 ELL2 CAV2 MT-CYB IRF3 H2AC4 MAST2 VKORC1L1 LCMT1 CFL1 FADD TOP1 BATF3 EMB ETFDH NKAPD1 NAA38 DHRS11 ADH5 TOB2 SRRM2 BEX4 LBR ARID4A FOSB ITPRID2 NFKBIA CLGN DDX3X HTATSF1 SGPP1 STMP1 CPZ EIF2S3B PYCR1 N4BP2 CDO1 MCEE A2M RFC1 SMC3 PTP4A1 PNPLA2 PLA2G10 MRPL42 NID2 TXNIP FECH DDA1 C12orf57 HNRNPUL2 SPPL2A DLAT SMC1A IRF2 SPAG9 DNAJC8 LEF1 EVA1B GNB4 UQCRC1 LUC7L3 PRDX4 KMT5A LAMTOR3 SLC25A39 CS ARF1 QSOX1 GLIPR1 UBE2D1 SOCS1 ZNF207 GET1 CIAPIN1 HECTD1 CCNG1 EPB41L2 WFDC2 BASP1 JUN ARF3 ITGB1 TMEM184C ANXA1 PTHLH SEPTIN11 ATXN7L3B GALM SF3B1 MTARC2 ATP10B SEPTIN8 C1QTNF4 MSX2 VEGFB UBN1 MPZL1 DUSP14 RNF181 CLPX MRPL20 CASP3 NBR1 NDUFS5 WNT6 UBE2B SLC66A3 PSAT1 YWHAB TSC22D4 RIDA PLXNB2 IRX4 FKBP1A MGLL CKMT1A NUCB2 PLET1 ATP6V0C MTFP1 MRPL12 CDA LY6G6C RALGAPA2 CAST RHEB AGRN LAPTM4B IGF2 SH3GLB2 RSRC2 ST13 PRSS12 SLC49A3 AFG3L2 GCNT1 CDC42EP1 EFCAB14 BDP1 MRPS14 LAP3 RBBP7 TMBIM4 TMEM205 TIMM22 UBA2 LIMCH1 MEPCE SDHAF1 ZNF292 PHF20L1 SNX6 CHD3 BET1 FDPS ANKRD39 OSER1 GK5 XTBD1 HSP90AB1 WDR83OS HACD2 AARSD1 CPEB4 RAD23B PTPRJ RPS16 CLK1 TOMM40 BIN1 CHCHD1 ITSN2 CTSV EIF4E2 GPBP1L1 MAPRE3 NOL7 COL18A1 CMPK1 TIMM17B CLU SELENOM FOXI1 BAIAP2L1 PPT1 RAB11FIP1 CLCN3 PDCD4 ERG28 NDUFB10 AURKAIP1 NDRG2 SMC4 CREB3 PHLDA1 RPS21 MYL9 INSIG1 OXCT1 SMPDL3A JAK1 TST NME2 B2M RBM18 IGFBP5 DENR OAT PIAS1 GALNT7 ATP5MC3 KRT19 HTRA3 C2CD2 SAMD12 NTPCR NUCLEOLIN ARGLU1 ATP5MC2 HMCES TMEM245 HSPA5 LGALS8 TPMT ERH VPS28 AIF1 LGMN POMP MRPS5 PPIH FAM32A ALYREF BACH1 LOXL2 TMEM167A PGS1 FYTTD1 BSPRY GSTO1 PRPSAP1 ERMP1 NME1 ELF3 SLC46A1 CDK2AP2 OSTF1 SRRT B3GNT5 ATP6AP2 TTC9 PHACTR4 RPL10 TMPRSS2 EHMT1 NXN THY1 TRAM1 THRAP3 MAGEH1 SELENOT UGCG BCAP31 B3GNT3 NUFIP2 PITHD1 THBS1 DEK BACE2 GRAMD2B CTHRC1 NOP53 BAG3 CRAT DIPK2A PLPP2 ITGB2 PRDX3 TAX1BP1 SLC25A4 SASH1 GNS SCARB2 EIF3L ALOX5AP POLR2D MTCH2 ADD1 PIK3CB TIMMDC1 ARHGAP35 ATF4 SERPINE2 EFEMP2 LAMB3 RIF1 CYBA RFESD COX17 TMEM276 TLK1 EFCAB7 CDSN ATXN2 ZNF830 PRDM1 RAD23A HP1BP3 PSPC1 SPC24 GABARAPL2 ARID1A RHOA ARRDC4 HNRNPF ROCK1 TUBA1A COX6A1 CCDC85B GAPVD1 ACSF2 GLMP CSNK2A2 ANK3 KPNA2 C1QBP CA2 EPHX1 HMGN2 TMEM106C TIMM8A FAM162A S100A1 PAK4 CALD1 LAMP1 SMARCA5 GLTP RAB1A SH3YL1 YES1 COXFA4 GOLGB1 THUMPD1 TMEM254 PSMA6 NEDD4L APRT ECPAS COX7B TSPAN33 GUSB SLC25A1 OCLN PIM3 VAMP5 SARAF PUM2 PNN GPBP1 DYNLRB1 TAF7 HBP1 ATP2B4 STX3 DACT2 COPE ST3GAL5 CITED2 IL13RA1 MAPKAP1 RANBP2 ARHGAP29 LGALSL BCLAF1 SPTLC2 EBP GRHPR EIF3J CAPN2 TGS1 PPA1 PCOLCE MIA2 POLR2E MRPS12 MXD4 GUK1 SLC26A6 HSD17B10 ESD EIF5 MT-ND4 ZNF106 KLF6 MFSD12 ADI1 GLIPR2 ZNF148 CNOT7 DNMT3B PSMC6 GPAT4 MAL2 MPND PHLDA2 CCSER2 PLAAT3 MYADM SMARCA4 CDKN3 NUDT16L1 CCDC12 NR2F6 WSB2 DHPS MAF1 PIN4 PAXX CTH TFCP2L1 PACSIN2 STARD7 SMTN PCYOX1 ADAM9 PRR13 RTF1 PGRMC2 CHPF HMGCS1 KTN1 CLDN8 SMNDC1 LMO7 RAD21 YWHAH PPP4C ATP6V1A AP1B1 RAB34 RMND5A NAP1L1 UPP1 SERPINA11 APOE DPT NDUFS8 EGR1 PDHA1 FKBP9 CEP57 ENPP5 NPTN HADHA RPS20 TMEM238 ATP6V0B GLG1 SLC25A24 AP2A1 SERPINB9 GABRP PLD3 EPCAM ATPAF2 VPS13C TIMCC KANK1 NUP93 STARD10 RETREG1 PPP1R2 POP7 GOLM1 TCEAL8 BTG2 BRD3 VPS26A COPS3 PSENEN LAPTM4A MARK3 NDUFA1 DSTN PPP1R15A MICU2 RPS15 GPR157 RAB5C OGFOD3 AKAP9 UXS1 DCTN4 TSN SPAG8 COL6A1 PNRC1 CDC5L GPS1 KPNA3 CIAO2A JMJD1C ATP6V0E2 PKN1 HIPK1 COX6C TTC3 EPS15 DNAJB1 ROGDI NUDT4 H2AZ1 SFXN4 BAZ1B PTGR2 RETREG2 ZNF326 CDH1 PCED1B HBE1 USP10 MTAP TMEM97 HEBP2 GMPS SEC61B IFT20 YY1 IQGAP1 CHMP3 SNX5 NR1D2 LAMC1 NDUFB11 HDAC1 IDH3A FASTKD4 HSPA9 COPZ2 TENT5A CLCNKA SLC7A7 DGKE ATP5MK PLEKHA5 MGMT FAF2 SDHD BTG3 WIPI2 MCCC2 CD164 SPRING1 HADHB RBM3 MDFIC EML4 SPINT1 TRIOBP SPATS2L CMAS TRAPPC5 CCN1 CCT6A TBC1D4 SLC45A3 DNAJC19 B4GALNT3 GPAT3 LRRCC1 CD82 ACAA2 B4GALT5 DDX6 CAP1 LDOC1 EPS8L2 TXN TUBA1B ACTB CYCS PFN1 SPART CRY2 TM4SF5 PEMT SDC4 FXR1 SNRNP25 ALDOA ATF1 PGM3 ZDHHC12 MRPL35 NDUFS3 PTK2B LSM4 MYL6 CRELD2 SMC2 LTAP1 PKIA TIPARP PRDX2 EIF1 FBXO9 P4HA1 ELOC PAIP1 TMEM230 UROS TEAD1 RBP4 GPRC5A MTFR1 DHX9 CEBPZ VPS51 SLMAP ZC3H14 SAFB2 RAD50 PAM RCAN2 PPCS WNT4 CXCL16 DYNC1I1 ATP11A IPO7 SLC2A13 SLC38A2 SF3B2 SPINK9 AP1S2 ATP6V1B2 IDH1 MUC1 IK GRAMD1C PRRC2B HM13 RSF1 PLOD2 ARL5A LITAF SLC25A6 PTPMT1 RRAGC IFNGR1 FIP1L1 PTPN11 MRPS33 BAIAP2 RO60 VASP IER3 ENO3 REXO2 DOK4 TRPV6 IGFBP3 NUPR1 SLC25A11 USP9X SPCS3 MAGED1 NR1H2 GUCD1 DSG2 RPS4X LGALS3 IMMP1L PYCR3 PDGFA TGFBR3 NTAN1 MAT2A CCNL1 FERMT1 EREG SLC39A2 NASP UQCRC2 MARCHF6 ZNF511 PICALM CD2AP DPPA5 UPK3A DNASE2 DYNC1LI2 PAQR8 PPP1R10 COL4A1 LRBA CHCHD3 WBP2 YPEL3 SETD5 LSM2 CNIH1 MSH6 DCDC2 ARID4B DAZAP2 S100A11 PMEPA1 MICOS13 ISCA1 SETD2 SIGMAR1 ATP6V1H UCP2 IKBIP CCNL2 AHSP NAA50 RPL36A APPL2 YPEL5 PDXK RPS26 MARCKS TMSB10 PSMD8 FLNA BLTP3B GRN PRP4K HEBP1 GALNS MAN2A1 ARPC3 SMOX PRRG4 HPGD MRPL10 VDAC2 CTNNA1 SLC35A4 GNAS LRPPRC TNNI3 PTGR3 EIF5A AMDHD2 IBTK S100A14 RAB32 ALAD BCAP29 ANKIB1 H3-3A SORT1 SH3BGRL2 ACAT2 SMS ACTR2 SLC25A10 ZC3H13 UBL3 NDUFA5 MRPL23 UQCC4 WSB1 CYP51A1 SRPK1 CHMP4B RAB25 MT-ATP6 MISP3 TMEM147 ATF6 PGP TSPAN13 ATP5PD ZNF395 PPIA ESRRA BCCIP SMG1 PPFIBP2 SERINC3 IFNG CEBPZOS FCGRT TMEM203 COMT SOCS5 COMTD1 VAMP8 TERF2IP CXCL14 MLF2 LAMP2 ANKRD12 CD55 ZMIZ1 CYSTM1 NEDD8 TGIF1 CDIPT ZC3H11A SYNE2 FABP5 CLINT1 BPTF TSPAN7 PTTG1IP CCZ1 CREB3L1 MPC2 ESRP2 SEC62 SMCHD1 ERBB2 TJP2 SLC7A9 ALDH1A3 ALCAM COL4A2 MARCHF2 ABHD12 SNRPF GADD45B PLA2G15 EPAS1 SAMM50 FAM174C ATP2A2 TPR SNRPD1 CDV3 HLTF RHOQ SURF1 IDH2 ZFP36 TMEM141 RRAS TNFAIP3 CYC1 KRT8 FAM120A FNBP1 RND3 C6orf62 ZRANB1 PGRMC1 NR6A1 FTL MOCS2 LGR4 NAA20 CLDN4 RHOBTB2 FXYD3 TTLL3 MYO6 GHSR SINHCAF ERP29 FSCN1 SEPTIN7 TMEM214 EMP1 GARS1 DGCR6L NDUFB3 NSD3 NPM1 HPF1 BOLA3 TMEM213 PCF11 N4BP2L2 RWDD1 UGP2 ETFA PLP2 NDRG1 BLVRB CAPG CNBP S100A2 TMCO1 NCOR2 EPHX2 DARS1 MGST1 LMF2 OXA1L NDRG3 NDUFS6 NDUFB8 PFKL FXYD4 RABGAP1L SLC37A2 HINT1 SYPL1 CYRIB VAT1 SWI5 HAGH EEF1AKMT1 UBE2N PRSS22 RNF20 SLC16A10 CDC42SE2 STAR GALNT3 MID1IP1 CHKA B4GALT1 GCSH BHLHE40 BCL10 DUSP22 APIP LARP4 HNRNPU LDHA EIF4G2 SLC13A4 PSME1 LSM14A WBP11 HDAC2 GPX4 UBALD2 SLC75A1 ATP6V1F SIVA1 EZR TLDC2 SUCLA2 HMG20B PLS3 OLFML3 TMEM50A CRYL1 TNRC6B EAPP GNAI2 CHCHD2 PEBP1 PSMC4 FLNB HEPACAM2 MT-CO1 SCAF11 MFF GINM1 GRHL3 PPP1CA HNRNPH3 AHCYL1 PKD2 NDUFAB1 MPC1 DNTTIP2 PHF14 HMX2 PRPF6 DESI2 YWHAE MARVELD2 SLC15A2 MT-ND2 ACTR3 NDUFA8 RAB8A HIGD2A EPS8 MESD MED13 SERPINH1 GALNT11 FTSJ3 GAPDH ABCD3 RB1CC1 MTCH1 COPZ1 SRM KIT YBX3 STK4 SKIL VDAC1 CFDP1 PRSS16 UROD COL1A1 MRPL27 SPTBN1 SAR1B TMED2 CCND3 TMEM263 REPS1 PCMT1 NCOA4 NEU1 EML2 SRXN1 PSMG1 ZRANB2 EIF3A TFAP2A TPT1 ADK PDHB BRI3 CERS2 DUT NDFIP2 CKB VCL RCC2 FOLR1 ELOVL1 GRSF1 TNNT1 OLA1 HIGD1A GPX7 NIPBL KPNB1 ATP5PB NDUFA13 WWC1 RBM26 RAB15 TAF1D UAP1 PRNP SCRIB EGLN1 SNX2 SLC25A3 SDCBP RTN3 HNRNPUL1 MRPS18B SKP1 MMP7 MIB1 FN1 GM2A MRPL43 PEDS1 CTSB MED8 TRA2B CCAR1 GALK1 PHLDB2 ACTN4 CST6 ATP13A3 ARF6 GGCT PA2G4 ELAVL1 PRDX5 IGSF5 PPP1R3C TSPAN6 RBMS1 CHD2 BPNT2 BCAS4 GRPEL2 MTURN EMP2 MCL1 NDUFV3 NDUFA2 CDKN1C UQCRB C11orf97 SH3D19 LYSET U2SURP EGFR CCT5 GOLIM4 NANS LRP10 TFG THOC7 DELE1 PLA2G12A UBC NDUFV1 SPTSSA MT-CO2 CUEDC2 F3 GPRC5B CLDN6 FMO5 ENDOD1 MRPL18 BCAR3 CORO2A PPP3CB RPL22L1 C15orf40 TRA2A EIF4G3 TC2N HUWE1 DYNLT3 AK3 MACROD1 ASAH1 RPS27 RABEP1 CALM1 PIP4K2A SLC5A6 CMC2 ROCK2 SNX10 SPP1 TMEM9 NFKBIZ GNG12 VKORC1 LSM3 JOSD2 THOC2 TMEM165 PNPO CHID1 SLC35G1 MRPL14 CDK4 POLB PITX2 GOLGA7 RGS2 SLK CBX5 ATE1 MRPL2 CTDSPL EPC1 PRKAR1A CCDC167 PI4K2B IMP3 COL5A1 SOD1 CHORDC1 LMF1 CUL3 SMIM11 CEBPB BAMBI SNX8 WASL PCMTD1 RNASEH2C SEMA3E DNLZ NDUFA10 ANAPC13 PLBD1 GTF2A2 AP2S1 CD46 TLE1 CHD9 CIB2 COL16A1 TUBB2A LAMA5 CD9 RAN SDHC DNAJB11 SLC36A2 FSTL1 UBXN4 CTSL UBR3 ATP5MF RYK IGFBP7 UNC13C DMXL1 WDR82 RAB6B NSD1 SLC20A1 EMILIN1 S100A16 VGLL4 NKTR PAPLN P4HA2 AKR1A1 LYPLA1 DICER1 SDHB MAFF PROM2 CALR PBX2 GRB7 TOMM22 PERP EPB41L5 AAK1 RAP1B GBA1 CISD3 PKN2 BNIP3L PPP1R35 LHFPL2 SHTN1 IER2 ACOX1 DYNLT2B DAG1 MED13L GON7 RAB11A CAMK2D MAPRE1 MT-ND6 RNF187 PNPLA8 ECHDC1 APLP2 NFE2L1 UPK1B EMC3 HEXB NAA10 MXD1 DCTN6 HOXA10 RNASE1 P2RY2 ANKRD13A PLA2R1 CARNMT1 FUBP1 PAGE4 AFF4 DDX1 MPRIP P3H4 LMAN1 PARM1 AGFG1 AGO3 ARL6IP5 NDUFB2 NDUFA9 COTL1 RNF149 TUFM PABPC4 BLTP1 ST14 SLC25A36 MRPS17 AIFM1 TPM4 NT5DC2 RASAL2 PCBP2 NCKAP1 ALDH2 ANXA4 TPM2 FAM177A1 SERTAD1 LLPH ATP5MC1 VDAC3 PITPNA STK17A FARP1 PWWP2A ATP5F1D TOM1 ZFP36L1 TRIM25 GOLM2 HSDL2 DAB2 HIP1R DCBLD1 COX7A1 IDE TJP1 CHD4 BTF3L4 SYNGR1 FKBP3 JTB PDHX HSD17B2 ANP32A ARHGAP18 CITED4 KLF3 HMBS DUSP1 PXDC1 PPARGC1A GLUD1 C6orf120 KIF1C MCRIP2 SAT1 HOOK3 ECI2 SYNPO2 PTS ESCO1 ATP6V1G3 FLNC TIMM8B IGFBP2 TRIM24 SNX17 F11R PPP6R3 ELOVL5 APOA1 GNA11 PARD6B SFN MCCC1 MIMS2 CAMK2N1 PFDN6 NUCKS1 DDX5 HELZ GBF1 PKP2 RAB10 KLF2 SLC25A30 FH VAMP3 ARID3A LAMTOR2 NDUFS1 PXDN RPL26L1 HSD17B1 ENAH MT-ND1 CKS1B DAAM1 BPHL PAFAH1B3 ANKHD1 SSBP3 KCTD20 SPG21 SRP72 IGF2BP3 VPS25 IDI1 TACSTD2 SSR4 VAMP2 CEP350 ACER3 AVPI1 EIF4A1 SERBP1 OGDH ATP6V0D1 RALA BEX1 NDFIP1 PGAM1 GABARAPL1 ACSS3 TMEM98 TTC14 RAI14 ZNF75D AOPEP GHITM RIT1 ACBD6 AGA COQ7 MOSPD1 CAPZB HYPK BLMH PSMA7 PRPF40A PSMB2 MAP2K3 CYB5B CTDSP2 SMIM20 TMEM61 KRT7 TXNDC12 SLC44A2 RRBP1 ERO1A CLMB GJA1 ABHD11 CFD CDC42EP5 ACSL4 HSPH1 MTF2 FBXO32 CSRP2 BAG1 N4BP1 NAPRT PPP2R1B ENO1 ATP6AP1 TMSB4X DPY30 CDK13 ORAI1 EMC8 ARL8B COL17A1 FNBP4 RRAS2 APOOL SNRPE ZYX LYRM2 SNX3 PDIA5 UQCRFS1 PUM1 HIBADH SRSF5 SLC4A9 SYAP1 ATP5IF1 BRD4 MVD SEC24D PDLIM7 VBP1 TIMM10 CCT3 ALKBH5 PDAP1 BRK1 PIK3R1 PLEKHH1 PKM AMOTL2 SLC25A5 CDK2AP1 SLC25A12 MTUS1 CORO1B GMDS TUBB PGK1 NDUFA3 PAWR TMEM223 DCAF7 HACD3 ZNF277 PDIA4 USP7 PSMD2 ZDHHC20 CHCHD5 LRRC17 ANXA9 NIPSNAP2 PPIB RCAN1 COL5A2 KRTCAP2 KLF5 CDC37 UQCR10 FMR1 KIF2A RNF170 COMMD1 SRSF4 KCNAB3 EPN1 GPI SDF2L1 SQSTM1 CHLSN HYI SHMT1 ZFAND5 TRAP1 HSP90AA1 IMMT ATP5F1C CLIP1 MYL12A LONP2 HSD3B1 HSPB1 COQ3 DMAC2 SERP1 LONP1 CTSC TIMP2 EMP3 CTSZ FAM114A1 SPECC1 A4GALT COX8A GSKIP CENPX IER3IP1 GIPC1 ARPC1B MT-ND5 LOX FASN BAZ1A TSTD1 MAX ATP5F1B MYL12B APP ACADM SDHA S100A13 POLD4 NAGA KDM4B NPM3 NUDT14

Column: ADVS-11-2407221-s004.xlsx-SC_subclusters-Unnamed_6
Genes (844): NPTN COL18A1 HEXA WFIKKN1 PPA1 CREB3L1 ANGPTL2 TPST2 CPEB4 FASN SCD MMP23B SSRP1 VMP1 DCBLD2 SPTAN1 MRPS12 TCF7 MRPL20 HMGA1 CYCS CCNG2 WFDC2 PGP OXCT1 PRADC1 RRM1 PHGDH HAPLN1 DIAPH3 APP VASN NREP MT-CO3 CTSC GOLGA7 CSE1L CDK14 KLF1 ALYREF DLGAP5 TXNDC5 CDO1 ZFHX4 METTL21A FN1 PPIH DHFR UBE2C EGFLAM PKM H1-0 TEAD1 AK2 EGR1 SMS HSPB1 UROD CYC1 IGF2 IDH2 EMILIN1 SMC6 ITGA4 H2AZ1 UBALD2 STK26 RAD23A ROCK2 UBE2T DDX17 TIMP1 CTSB TEK RANBP1 SNRPD3 SRRM2 SECISBP2L ZCCHC24 HMMR ZFP36L2 JUN VAMP8 SLC25A37 CCSER2 SYNPO2 BMP3 EXOC7 AHSP CKS1B MAD2L1 FBXO9 AP1M1 MT-ND2 SPOCK2 CLK1 EIPR1 ICAM4 COL4A1 PPP1R15A SFPQ PGK1 TPX2 NECTIN3 ILF2 SMARCA4 GFER CENPE PRPS1 FECH SPON1 BIN1 YBX1 PNN GCAT DKC1 EIF5 UCHL5 GNG12 ENAH FTH1 CCND3 PI4K2B SERPINH1 MFAP2 AHCY MYBL2 YKT6 INSIG1 UBC ESD GNAS PITX1 SYNCRIP P3H3 LOXL2 RGS5 LRRC59 ANLN TMEM214 VIM AQP3 DAZAP1 MRI1 PAK5 LIFR TRIP13 HS6ST1 SDC2 CYP7B1 STXBP6 RBPMS LARP7 SLC38A2 PMP22 NUCB2 RCN3 HERC1 SLC38A10 CYBA CTSZ BUB3 ANXA2 UCK1 CAVIN3 PPP1R14B MAGOHB C21orf91 RAN CITED2 CREB3L2 NOP58 TOP2A GUSB CDC42EP2 PPDPF SLC4A1 ATP2B1 MYL6 SON CD248 BPTF LHFPL6 TSPAN3 SRSF7 CNN2 ARHGAP5 EGFR BBLN DAB2 MRPL51 ITM2C CCND2 NOLC1 LAMA4 TIMM23B BAG3 FRMD6 LOXL1 SLC30A10 BPNT2 NBN PTGIS HTRA3 VSTM4 ABCA1 REXO2 TMEM47 LTBP1 ARSI HECTD1 IFI6 APOA1 HMGN2 SELENOS TNFRSF21 H2AC4 PRSS12 KLF6 S100A6 B2M PPIC LBR DNAJC9 SLITRK6 GADD45A HNRNPAB WBP11 SELENOM PTPMT1 CENPW SPAG9 ALAD IL6ST CFAP97 SPTBN1 CCNB1 ATP6AP2 BRD2 GYPA BIRC5 TGFB2 SMC4 C1S FXYD6 NUSAP1 HMGB2 WLS ST6GALNAC4 HEBP1 TACC3 QSOX1 PARP1 MAPK12 GPX1 MGST3 ATAD2 PTX3 ANXA1 PRRX2 RBP1 ACLY ATF3 CYB5A TRA2B POLE3 PODXL IGFBP7 MAP1LC3A ANP32E HMGB1 PTN SLC3A2 CDC42EP5 BNIP3L AASS MT-CO1 MT-ND5 KLF2 ITGB1 MVD DTYMK S100A16 SEPTIN11 EIF2AK2 SLC17A9 PPP1R14A CTCF EIF5A IFRD2 NUF2 PSENEN HBZ TMED4 AMMECR1 SHCBP1 CENPH PXDN GOLGB1 TK1 RNASEK RBBP8 DIPK2A NDE1 ELOVL6 HDLBP CYP51A1 OLFML3 PLA2R1 SNRPF KRT8 ADAMTS5 LAMC1 PLOD2 GSN APPL1 PKIG PDGFRL LMNB1 TMBIM6 RAB11A HMBS SMC3 SOX6 MYL12A YTHDC1 TCF21 GSTA4 DSG2 C12orf57 RCN1 VCAM1 ARHGAP29 NPM3 HOXA10 NKD1 TIMCC MTSS1 PDE4D POSTN AMDHD2 PCDH7 PRR13 PRP4K CD55 NARF HAND1 LAMA5 RHOB PLP2 HSPG2 BNIP3 COL1A2 SEC11C FLNB MTHFD2 CLSPN RGCC RHEB NUDT1 FGFR2 AHNAK ACTN4 CAPN2 CDCA4 UROS BRI3 ARL6IP5 FSTL3 SERPINE2 LYAR CBX5 NID2 FAM107B SRPX DDAH1 ADAMTS1 OPTN FBLN1 MCM4 SELENOW PRTFDC1 NIN PALM2AKAP2 APOE VDAC3 TLN1 KIF11 CDKN1C ENC1 FTL ARL5A BTG2 MT-CYB PRMT1 EWSR1 TERF1 RNPS1 PTPA LMNB2 H1-10 STIP1 GINS1 ENO1 GRN CHD3 PERP UBE2S HSPD1 TOP1 GLI3 NCAPG ITIH5 SLC25A29 ABCB10 SNRPA1 PSAP COL11A1 SSR1 RAP2A CUX1 SIVA1 TCP1 PRXL2A MAGEH1 LUZP1 CDC27 AKT1 SELENOF ODC1 TIMM8A MYOF YBX3 SKA2 NUTF2 DNMT1 PJA2 SNRPG HAUS6 KDELR2 PTGS1 SF3A3 ASIP AKR1B1 SPTA1 COL14A1 NNT DRG2 ARL4A LOX TRAM2 NHERF1 UBE2E2 CCNA2 RHCE EIF1B TENM3 COX17 PYCR1 GLUL G3BP1 MT-CO2 HSP90AA1 GAPDH BCAT2 SOD3 DNAJB4 MT-ATP6 COPZ2 AMOT P4HB TOMM40 TKT WNT2B RER1 TMEM98 FLNA SUZ12 UBE2I MAD2L2 HSPA4 ATP2A2 PAQR8 CLIC1 KPNA2 TFDP2 IQGAP2 HMGB3 NID1 JOSD2 EZR CDK6 TUBB4B BMP4 EBP SRI CPOX ANXA5 MPG RNASEH2B EMILIN2 A2M RRM2 JUNB RRBP1 KMT5A SIDT1 EDIL3 COX4I2 F3 TUBA1B MRC2 PTPN13 CMC2 DEK COL12A1 CKAP4 FKBP9 HSPA6 PID1 PTGES3 SRM RAD21 PMF1 UACA LSM3 MCM6 P3H1 BLVRB MRPS30 COLEC12 MT-ND3 CENPF PHF5A MCM3 NUFIP2 CRISPLD2 PPM1G KIF5B PTTG1 LSM6 SH3BP5 FNDC3A NT5C NCOA4 ING1 MDH1 MKKS SPCS3 TENT5A PDIA3 CCDC34 PAMR1 S1PR3 MRPS25 NUP54 APLP2 SLIT2 MT-ND1 CD151 DDX21 TM2D1 RPS28 DPT PPP6R3 PKP2 CYB5B KIFC1 NUCKS1 LSM4 IFNGR1 NIPBL CTSD LEPROTL1 BOC RRAS EDNRB LDHA PSMA7 BAMBI APH1A PITHD1 HDGF PGAM1 NUDT4 EPB41 SMC2 CAPNS1 HPRT1 ID3 CRELD2 AEBP1 BOD1 LDOC1 TMBIM1 KIAA0930 TMED3 MEX3D AKIRIN2 FARP1 DBF4 GPC3 CEP57 CSRP2 MATN2 VCAN MPHOSPH9 ALDH16A1 TUBB6 SPC24 DESI2 KPNB1 CCT6A GLUD1 TLCD4 DKK2 KTN1 IER2 SAE1 PGRMC1 CENPS NDRG3 CHPF JPT2 CDC20 GABARAPL2 PGF MT-ND4 EFEMP2 MIS18BP1 ACAT2 SLC8A1 LSM8 NASP TNFRSF12A FOS LAPTM4A DCTPP1 TFDP1 TIMP2 CPZ FCGRT PPFIBP1 EPAS1 PDIA5 LSM5 FERMT2 SLC30A1 MDH2 SMC1A SLC25A5 APCDD1 ELL2 CMAS NME4 TSC22D1 ROCK1 RTN4 GJA1 PRDX2 PSME1 FDPS SET PFN1 IQGAP1 P4HA2 SNRPD1 MYH9 CHMP4B DSC2 MSN ATP2B4 UBE2M AGAP3 DYNC1H1 HSP90B1 SLC25A1 ITGA5 MYL9 AGTRAP HBB MIA3 IFNAR2 ATP5IF1 ARID5B MIMS2 CD63 PDIA2 RSPO3 GARS1 ALAS2 COL5A1 RFESD TCOF1 NPR3 KDM5B GNAI1 RTN3 UTRN RFC2 TMEM200A TRA2A FMOD RHAG SORD TST SLC25A39 PBK NR2F2 SMOC1 NAMPT MMP16 SMG1 PCLAF GLG1 GADD45G LRRFIP1 MCM7 DUT FDFT1 HMG20B PSIP1 FMR1 PSMD14 BID ZMYND8 WDR77 CRYBA4 CHSY3 NME1 PA2G4 EPOR RPA2 SSC5D CKAP2 HSPA8 CD81 HERPUD1 PAICS HNRNPA2B1 TAGLN2 ROR1 SRGAP1 THOC2 EFNB1 SNRPB B4GALT1 KLHDC10 LGALS3BP DDX5 LAMB1 FABP3 CCN1 GALNT5 ATP6V0B GAS6 MXD3 KRT18 DNAJB11 ARPC5L BBX TUBB NUDC TYMS H2AZ2 AHSA1 RNFT1 UBAC1 MEST FADS2 AKAP9 EMID1 EPRS1 CALD1 HSPA5 RPA3 HBM ITM2B LIMCH1 BGN VAMP3 IDI1 NANS CDK2AP1 JPT1 LAMP2 TPM3 SPATS2L ASNS HES1 MARCKS COMT MACO1 USP1 PKN2 FAM149A MT-ND4L TAGLN CKS2 IFITM3 PXDC1 CTNNB1 KIF23 SELENON GMNN COL4A2 ALDH1L2 PHACTR2 KIF20B FOSB HTRA1 PPOX DHX15 MFGE8 ANP32B CDH11 TFRC KDELR3 RASSF8 JAG1 HBE1 CST3 KRT19 ISG15 ILF3 MGAT2 PRDX4 TRMO VPS35 CDK4 PSMB10 TOPBP1 FKBP4 RPN2 TMED5 CAST DSP EMP3 AQP1 TMEM88 MCM5 CRYAB ERH LRRC17

Column: ADVS-11-2407221-s004.xlsx-Immune_subclusters-Unnamed_6
Genes (1293): CD276 MLLT3 CPM NANS PTPRC HNRNPA3 PKIG LDOC1 MAD2L2 MRPL17 GON7 ELOVL1 SNRPF HSP90B1 PRDX4 RUVBL1 IDUA NDUFV2 PON2 RFC2 MLEC RAB34 FASTK ALYREF MRPL51 PDIA5 LRRC42 SKI SLC25A10 TNKS RBMS2 CMC2 RPN1 GINS2 FMR1 PA2G4 UTRN GTPBP4 CDT1 GNG12 PSIP1 IFT20 KIF20B PDIA4 PDIA6 NT5C EMD VCAN NISCH AMOT LRPPRC HEATR3 LTV1 FARP1 SRP72 RCN1 RRAS COL14A1 CDC20 NOP56 SIGMAR1 CNN3 ANP32E CCT7 PPP1R15B RAN SQLE METTL26 COPZ1 APEH WIPI1 LTBP1 IMMT SEC24D ATP5MC1 OSTC CHID1 GFUS SMIM20 EXOSC4 PEBP1 PSMC1 ZNF503 GAPDH PTOV1 SH3GL1 TK1 CNPY2 ACSS3 COL12A1 VKORC1 NAP1L4 PDHB SH3PXD2A G3BP1 ENHO TUFM PNO1 TMF1 CZIB PYCR3 B4GALT7 TACC3 PHLDA2 SPTBN1 TMEM165 PLOD1 ARFIP2 RAD23A ESYT1 MRC2 MYLK RPL7L1 CDCA7L ANXA5 APOA1 KLHDC10 BUB1B UHRF1 LOX C1QBP REX1BD SSR1 ACBD3 TSC22D1 TUBA1A HSPA4 BIRC3 MCM6 VASN NOL9 RSU1 LTBP4 RPN2 HNRNPM FBL CDH11 DNAJC9 GPAA1 RABGAP1L SNRPN SHMT2 CYGB UCHL3 MTCH2 MRPL15 DDOST DAD1 COXFA4 SRA1 PTPMT1 PSMB3 CDK4 TXN EMG1 SMC1A FADS1 CDC42EP5 SSR3 FKBP4 DNAJC2 OLA1 ANLN MRPL14 CRISPLD1 PFN1 YIF1A RACGAP1 CCN1 CDC37 H2AC20 CCND2 CUX1 STT3A LAMB1 SLBP ADAMTS1 AHCY ARL4A TPM1 DDX27 ORC6 WDR45 LMAN1 B4GALT2 FDX2 PLD4 LMNB1 KPNB1 ITGAV LAMA5 PGAM5 STK26 TEX261 TPM4 EXOSC6 HSPE1 FN1 IBTK P3H1 ASPH BEX3 PSMA7 U2AF1 ERG28 LATS2 CTHRC1 SOCS1 SEC61A1 APP CRELD2 CRTAP TIMD4 TIPARP NUDT14 NOLC1 ISOC2 CCDC34 MESD LMF2 NDUFC2 CRISPLD2 COPZ2 PSMA5 PTX3 MRPL24 MT-ND1 TUBB6 SERTAD2 CDK6 ADAMTS12 CST3 TTLL12 ZNF593 CNN2 XPO1 LPGAT1 MRPS26 INF2 HDLBP SELENOM MRPL39 SDF2 VCP PSMB10 RABL6 SKP2 RASSF8 PSMB1 GRSF1 ITGB2 PTGR3 LSM6 CDK2AP1 CREB3L1 RRP15 PARP1 FBLN2 MYBBP1A TSN CDO1 CNTFR SERPINB1 GANAB STT3B GATA5 DIS3 IGFBP7 TYMS ACTG2 P3H3 MAP1LC3A PTPRS F3 RYK PTN PTPRA PMP22 HSPB2 LUZP1 HADH STMN1 EFEMP2 GOLGA7 RABAC1 YIPF2 SAR1A PHGDH HSPA9 ARHGAP10 GPI MYH10 MRPL55 CSF1R SPATS2L GOSR2 NOL8 YIPF5 MRPL16 AHI1 FKBP14 TRIP13 KDELR1 SEC24A SLC39A1 AKAP12 NUDT9 CTTN ID1 MACROH2A1 RRAD ATP5F1B CRYL1 H2AC4 IL11RA APCDD1 TIMP1 SEC31A TCF7 ZMYM2 ALOX5AP ARHGDIA BAMBI MTAP NUSAP1 EMILIN1 KIF11 METTL21A GPC1 POLE4 AKT1S1 MRPS14 PSMD2 COL16A1 HMMR SPON2 BSG PSMG2 FABP5 TMEM98 S1PR3 CNDP2 PSMC6 LSS POLR2E A2M EMID1 EIF4G1 RALB PRPF38A WFIKKN1 DAZAP1 UBE2S TCP1 ATOX1 MRC1 SEC23A SLC22A17 DYNC1LI1 EBPL LUM SMTNL2 STK17A CLTC GNPDA1 ARPC5L MICOS13 FKBP11 RARRES1 SELENON DCTPP1 NUCLEOLIN ABHD11 SRPRA TRIM28 SET GXYLT1 KDM5B ARHGAP5 NXT1 UBA2 DCBLD2 FOSB GPN3 DICER1 CFD EIF4EBP3 CENPF PABIR2 PRMT1 MAGOHB MYO1C MANF TUBB4B PITX1 MAGED1 TOMM40 TRAM2 LAMA4 IPO7 SLC2A3 SMG1 CAVIN3 DNPH1 HSD17B12 TCERG1 ALDH7A1 CD44 HBE1 MEST FSTL1 KCTD10 MRPS6 NDUFS4 CASP1 POLR2G PLAT GCSH HMGB3 PGF LIMCH1 DHX9 PEF1 GRB2 CFL2 EBP FNBP1 CSRP2 HSPD1 AASS ARL2 MAP1B BCKDK SELENOS PITX2 CCT2 SPARC FCGR3A BUB3 S100A11 RARRES2 REXO2 PSMA4 C1R PHF5A LGMN CDCA4 C1QTNF6 PSMD12 TMED2 EIF3B EPRS1 MRPL40 AVPI1 SLC3A2 FLNA SSR2 ING1 PDIA3 XPO5 ALDH16A1 GK MYL9 MIS18BP1 SRSF1 CDKN1C SERPINE2 MPC2 DNAJA2 GSR SERPING1 MVB12A SELENOW IGF2BP2 ARMC1 HSDL2 CCN2 MRPL12 SOD2 MCUR1 PXDC1 RRP1 RNH1 YBX1 RCN3 CCDC86 MTHFD1 UCP2 CSE1L PDLIM7 SERHL2 LYSMD3 IDI1 ILK PDLIM1 QDPR CKAP4 MPHOSPH10 PSMB2 SAMM50 PFKL LSM3 BPNT2 SNRPD1 FRMD6 LBR SERPINH1 UBE2C TKT GIMAP1 BTG2 SKIL NUCB1 NAA15 PSMA3 RHOU MRPS23 SERTAD3 HAND2 LRRC59 SUPT16H NIBAN1 ADA2 GJC1 NRG1 ANXA2 NFIL3 SNURF PPID TNPO1 GORASP2 PRPS1 CCT8 EIF2S2 EMP1 SWI5 PEG10 MAD2L1 TST IDH3B DKC1 GPC4 SSRP1 GFER H1-3 NSFL1C MTHFD2 SEC11C MT-ND2 NECTIN2 CLIC4 USP1 TIMM17A NID1 PLIN3 HNRNPAB WBP11 CENPW AARSD1 TMEM132A ACAA2 CARHSP1 GPR183 GSPT1 TNXB NDUFA10 ENOPH1 CPZ COX7A2 PDGFRA THUMPD1 DAAM1 MRPL50 TVP23B SEC61B EHD1 RSPO3 HSD17B10 VIM NES ACTA2 NUCKS1 TPM3 DSTN TMED3 IPO5 PLIN2 SLC25A24 CALR FSCN1 DLGAP5 BGN MSH4 GOLM1 KRT19 HS6ST1 MTDH SNX2 CREM TSLIG3A BOD1 YIPF3 SAT1 RSL1D1 IMPDH2 NID2 HNRNPU ANXA6 ID3 MT-ND3 DERA AOPEP SLC39A7 CYB5B XTBD1 RFNG PSMD1 TMED4 YIF1B GPX8 COL1A2 ITGB1 RNF187 COPA TMEM263 GLUD1 GPATCH4 HTATIP2 DNAJC3 YWHAG THBS1 COQ2 TASOR2 FH ISYNA1 HNRNPD COX5A PYCR1 ACADM SECISBP2L TARDBP RBFOX2 C11orf98 MAZ CORO1A ATP5MC3 ITM2B EDNRB CD14 UQCRB UCHL5 P4HA1 SYNCRIP EIF4A3 PPP1R14A NME4 MAN1B1 ICAM1 HBZ LARP4 RND3 PTTG1 BCAT2 HDAC2 TOP2A DUT FBLN1 STRAP PTMA SHISA4 LSM12 KLHDC3 OLFML3 MRTO4 IPO9 SPON1 TXNRD1 PALM2AKAP2 PPA1 TMEM88 NDUFB6 PLK1 SRM KIF3A CALU DDB1 TIMM50 NDN RBPMS UCK1 IFRD1 RAMP2 EIF4EBP2 MEIS2 THOC6 CCDC85B EIF5B DCAKD CNBP CKS2 GRPEL1 EIPR1 DCN CYBB EXT1 PILRA EIF3I PRTFDC1 VKORC1L1 GMPPA CD163 ATP6AP2 SNRPE ODC1 MCM3 LAPTM5 HMGCS1 TLE5 SH3BP5 TMED10 WDR18 POLR3D PAICS P4HB RNPS1 ARF4 MDH1 TGFB1I1 ERCC6L2 CCDC167 PAK1IP1 TIMM17B CALHM6 LUC7L S100A13 NDUFA5 CD86 GLT8D1 RRM1 ILF2 MRPL18 DAP PHB1 RPA2 BZW1 RARS1 DTYMK TMEM9 RBBP8 ETFB PKP2 RNPEP AEBP1 EIF5A EEF2K YKT6 MRPL32 ADAMTS5 VARS1 PCLAF PALLD CDK14 SUCLA2 UQCRQ HLTF EXOSC5 CALD1 CDC42EP1 NDUFAF3 CCT4 DCUN1D5 SRPX POGZ HOXA10 RBM8A TSPAN6 HMGN2 BBX COA3 RHOBTB3 PSME2 AMPD2 DRG1 SEPTIN11 PTGS1 PRDX1 NREP BASP1 RNASEH2B ARPC2 MCM4 EIF2S1 SH3BGRL H2AZ2 CCT6A GEMIN4 ABCE1 TCF12 ARHGDIB PKM NASP C1S SMC4 DNAJC10 MAPK12 LGALS1 TCAF1 C11orf58 NCAPG ATP5F1A TXNDC12 POFUT2 LMNA SRRT MCM7 HNRNPR TSPO GOLM2 NSUN2 DCTN6 PMM1 CPXM2 SMC2 COL18A1 HMGA1 CCND1 SEC22B DERL1 H2AZ1 PITPNB CYB5D1 SMARCA1 SPC24 SRGN BCAS4 NME2 AURKB GLRX3 UBE2K COX4I2 EBNA1BP2 ACTN1 PSAP NUDC FKBP9 TIMM8A REXO1 UAP1 EXOSC8 CENPE FABP3 BRIX1 LRRC17 CHD3 MARCHF1 ARF5 SNRPA1 RMI2 MT-ND5 ACO2 FKBP7 NT5DC2 RBM14 JPT1 SNRNP40 TMEM214 YAP1 LYVE1 TUBA1B SEC23IP DZIP1 DNAJC8 TOP3A ESYT2 MFAP2 SIPA1L1 RRM2 VAT1 RO60 ERLEC1 IFRD2 PGK1 COL4A1 CYCS OAZ1 TXNDC5 HACD3 IFNGR2 SNAI2 SLC38A10 PPP1R14B SPTAN1 PSMD7 MYBL2 SNRPD3 BZW2 PLPP5 CANX LIFR CCAR1 KPNA2 PPM1G DEK NHERF2 CTSV ATP6V1B2 HSP90AB1 GOLGA2 MCM5 P3H4 ICMT NHP2 SLC7A8 PSMG3 PROS1 CGNL1 UBE2I MT-ND4 SPRED1 KDELR3 PTGR1 TPX2 NSMF USP5 TGFBR3 SDHA CFP MRPS7 HAND1 VCAM1 ECM1 SOD3 C1QTNF1 ALDH9A1 SOD1 RPUSD1 MPZL1 GINS1 RAD21 NELFE ABHD5 CHPF VCL SRPK1 CAPN2 MRPS18B MATN2 KDELR2 SERPINF1 AHNAK EIF1B LSM8 FBN1 SELENOH PPIC MIDN HAPLN1 PGAM1 PPIA MAK16 MTUS1 PHLDB2 ENY2 ECI2 PLOD2 CBX5 PGP PABPN1 PAPLN NME1 EGFR C1orf198 B3GNT9 ERH NDUFA8 COL7A1 HBQ1 LSM7 MRPL43 ZNF395 ARL5B ZNF106 HAT1 DNAJB11 IMP3 VMA21 CLSPN LAP3 CAND1 MDH2 COL5A2 ACTN4 DIABLO TIMCC SMIM1 VDAC1 ZYX PSMC2 MAP1A ACAT2 HTRA3 CISD1 CD248 PTPN13 GATA6 MRPS12 LYAR DHFR SIVA1 SPCS3 TAGLN2 FAM107B ILF3 RGS19 NPM1 HMGB2 HMGB1 FSTL3 MRPL58 CD180 COMMD7 FXYD7 HLA-DRA RPL4 IGF2 PDIA2 HOXA13 SPTY2D1 CREB3L2 PSMB9 PCOLCE SELENOF CACYBP PSMD14 HDAC3 SURF4 SEC16A GPX7 SEC61G HYI IFNGR1 STK39 COPB2 PLPP3 IFNAR2 LAMB2 NDRG1 EEF2 LMNB2 POLR3K ARFGAP3 COL6A1 RHOD RBP1 CMPK1 UGDH LOXL2 CLTA ITGA5 TSKU EPB41L2 SLC25A5 PHB2 OSBPL8 PSMB4 RBM42 SDHB NOP16 MXRA7 ZCCHC24 EZR SLC30A5 PRRX2 TPM2 MRPL27 NXT2 MRPL20 PXDN RCC2 NOP58 CMSS1 SIDT1 PLBD1 TMED5 HSPG2 ATP2A2 ACSL5 ID2 GGCT UBFD1 NDUFAB1 SUZ12 DNMT1 COL5A1 SNRPB BMP4 MMP23B MYH9 PLXNB2 TTC3 FKBP10 MRI1 TAGLN RFC4 LHFPL6 CCT3 USP14 AP2A2 IFI6 ARID5B LSM4 KRT8 ARL8B NUF2 CPXM1 COL1A1 PPIL1 PCDH7 MXD3 DPYSL3 CAST COL3A1 YWHAB GJA1 EFNB1 SNRNP25 BRCA1 NDUFA9 EIF3J WNT2 ACOT9 DDX39A CXXC5 MAP4 HPRT1 RAC2 MYADM FBXW5 SMC3 ASIP IKBIP AMOTL2 STBD1 C1QB XBP1 ANGPTL2 MMP2 TCF21 ALAD GALK1 PRKCSH TOMM22 EVA1B MORF4L2 KIFC1 NUCB2 LAMC1 CHAF1A CHP1 PCGF2 TIMM23B S100A6 NUTF2 CENPU SSC5D EZH2 GOLT1B PSMD3 COL4A2 TERB1 S100A10 ANKRD39 ATAD2 ZNF207 SRRM1 RIDA NAA20 TOR1AIP2 FAM114A1 WDR5 DDX1 PEX10 CHD4 HDGF COPG1 WFDC1 SRGAP1 WDR43 EGR1 GPC3 E2F4 QSOX1 CDC42BPB TPK1 GIMAP4 DBF4 PMF1 SEPTIN10 LIMA1 CEP57 CKS1B PKNOX1 DNTTIP2 PPIG CCT5 PHACTR2 PLA2G7 TMEM167A PGRMC1 FERMT2 IDH1 SKA2 UBE2M PPIB ZFPM2 UBE2N PRDX2 HYPK FXYD5 THRA EIF1AX SGK1 RPS19BP1 CYC1 DSP STIP1 ARFGAP1 YWHAQ PDCD5 NR4A3 MRPS25 MRPL28 APOE PSMD11 NUP50 GADD45G ANXA1 RANBP1 NUDT1 ARL1 PTGES3 NPR3 TMEM97 PRPF19 NPM3 DDX21 SNRPG TRMT112 TYROBP CBX3 SERBP1 APRT NRP2 RAB5IF TMEM50B EIF3A TEAD1 FASN PINX1 FASTKD4 ATAD5 KATNA1 CENPS P4HA2 NARS1 HSPA5 DBI FUS SDAD1 WDR13 FKBP8 SSBP1 TUBB CD74 NICOL1 KIF22 TCEAL8 SASS6 HBEGF RRBP1 UQCRFS1 TAPBP AGPAT1 IFITM3 PRIM1 VPS35 TIMP2 TCEA2 SEC13 BIRC5 MYOF DESI2 PGRMC2
